Paper: PMC9772349 (part 3 of 5)
Gene lists read by software from the paper's tables and supplementary files (Rummagene). Names were converted to human gene symbols, whatever the organism studied; row order is not kept.

Column: 41467_2022_35388_MOESM10_ESM.xlsx-Venn_OL-Unnamed_10
Caption: anatomic regions is shown in Venn diagrams for OLs (Fig. 6a and Supplementary Data **8**)  Supplementary Dataset 8
Genes (1928): CALCRL TRIM3 CBS CSTF2 PSMA2 COMMD6 TRIM17 PSMD7 RPL18A CASKIN2 AIP MRPS18C MOGS SBDS ANAPC13 GMIP BRSK1 MXD3 DIPK1C MED11 XPA KMT5A RPL23A COPS5 CA7 GORAB SLC40A1 CIDEA NRL KDELR2 UROS STAMBP PSME1 DOHH RWDD4 CCDC154 UBE2J1 C2CD2L RABGGTA NUDT1 SLC43A3 RPL32 CEP44 KIAA0319 NGDN WIF1 CHRNB2 BBS4 C10orf67 PAF1 STK38L LLPH C9orf72 SYNJ2BP OCRL DGAT2 FBXL12 LAP3 RPL26L1 RPSA TASP1 ZNF467 MISP3 RPL5 MRPS9 PRR22 H2AC19 MED7 PSMD14 ZNF213 PYGO1 THBS3 ALDH9A1 DPP3 ATP2C2 OGDHL EIF3I SETD4 TAF1A MYL12A SOX21 NMI GSAP LNP1 SNPH CPS1 ATMIN APOC1 HSD17B10 SDHAF2 PGM3 GK5 ZNF599 DHX32 NINJ1 LOC102724594 VPS9D1 TKT TGDS INHA CARMIL2 FBXL15 SCRN3 SLC35B2 FRAS1 PSMA3 TRNP1 DDX54 UBE2E3 SPDYE11 ALOX5AP DLX6 DEPDC7 EEF1E1 MFSD1 SYNPO USE1 RNF7 SIRT6 BACH1 UBXN1 GPSM2 RADIL CHRAC1 CMPK2 LRATD2 PAPPA C19orf81 DPH5 NPEPL1 SLC35E4 RRM2B ZNF154 SLC61A1 ZNF595 TPGS1 LZTS3 STYK1 B3GALT6 POLM TRMU VPS29 PLAC8 BLOC1S3 ARFRP1 PRRT3 SNRPF GRM1 RPS19BP1 SHARPIN PRR16 PIAS3 SEC23B PPP1R35 ARHGAP44 EAF1 TIGD6 ATP6V1E2 SLX9 RBM12B ABHD11 C1D C6orf141 NHLH2 SLC13A5 HARS2 HSPA13 HAPSTR1 IFI6 ARL16 SLC30A4 TMEM150A NELFCD NEFM SLC46A3 TRIP6 ZBTB25 IL17RC DUSP28 CHRNB1 TBC1D10B SLC6A13 DSEL MAP3K21 NPC2 BTD SLC52A2 LSM7 MVB12A ARHGAP20 TEX261 ALPL NUDT19 ZMPSTE24 DPM2 MAPK8IP1 SENP1 GFUS ACHE LRIG3 CISD2 C1orf50 ABCB10 FASTKD3 ELAC2 GNL1 KLHL5 FAM110A C17orf100 STS GRSF1 UBFD1 IFNGR2 SNRNP35 RPL10 SDHAF3 KIF12 MRPS11 LMBRD2 ZNF283 COPS3 CARD14 TINF2 RBP7 TTI2 ICMT PNN TBCA C5orf22 OBSCN TMEM44 PARD6A CMTM6 SDF4 IDUA GNG8 CLTCL1 RIPPLY2 TBC1D8B NT5M FCGBP EMC9 HNRNPA0 SLC35A2 PSMD4 ZNF136 CCNH SNRPE SLC39A7 CCDC181 PDCD2 ZNF418 DLL3 SPRY2 ZNF341 ZNF575 KGD4 NDUFA13 INPP1 JTB EIF1B ZFAND1 INIP ISOC2 SEMA7A HEATR6 NOP53 TXNDC9 NIPSNAP3A INTS12 EEF1AKMT2 ASPHD2 FBXL22 SLC16A8 VXN TMEM115 MRPS33 MRPS7 MTMR10 ANKRD30BL MAF1 REEP6 CDC40 SEMA3D RPS21 FHIP2A URM1 FBLN5 BSG HDGFL2 SPRED2 ERV3-1 COL11A2 DNAJC3 GPD1L MIDN ETFA POLR3B PTCH1 ENY2 FKTN C1orf56 HACL2 DNAJA3 MED21 DXO OAZ2 CCAR2 TNFRSF10B POLR2C PARP2 RPS15 DIAPH2 GTF2H3 RPL27A NKAPL C21orf58 TATDN3 KCNH1 TDG ZSCAN16 NUDT22 MYT1 CRLS1 DPY19L4 PRSS27 RPP25L SUOX SNAPC5 SLC38A5 VBP1 DENND1B RPL11 MTRF1L PHF7 IFT27 UTP3 IFIT1 RPL18 JKAMP GCFC2 RBM18 PMM1 CDIP1 RWDD2B ENOX2 OBI1 HSPBP1 VPS52 CLDND2 TIMM17A PREX2 DYRK4 PDCL3 UQCC5 ATP6V0E1 SPEF1 PCNA RNF126 LTAP1 TDRD9 CHST6 RPL37A RTCB PXMP2 PIGX NOP10 DHX57 RGS5 GSR RCOR2 PURG SLC39A13 GLB1 FICD AAGAB SLC39A1 SPOPL WDR77 SNF8 SMIM10L1 KCMF1 SLC75A1 RPS16 ABHD10 C3orf38 GRN TSNAXIP1 CPNE7 SMUG1 L3HYPDH BRIX1 GIMAP7 QNG1 FIGNL1 SPATA33 PPFIA2 RNASEH2C EFCAB5 SLC35B1 HNMT RPL35 PLPPR4 SNX18 NFKBIL1 GALNS SLC35A5 MRPL14 PCDHB2 PTK2B ETFBKMT CLCN3 DDX18 ZNF510 NAA60 ZNHIT1 SRSF2 TMEM268 GLB1L3 EMC7 HMGN3 KCNMB2 KHK PGGT1B SURF2 ZNF783 DR1 SSU72 OGFOD3 RPLP1 TTC32 WTAP TMEM168 MATK TRADD C11orf68 SLC66A1 NAA40 BCL7B H3-3B ANKMY1 ECI1 AVEN MRM1 NME3 POU5F2 LPL FGFBP3 RAPGEF4 SURF4 VMP1 MAGOHB POLR2D MIS12 KDM5B FLAD1 SIRT3 ITGB2 GLT1D1 SFT2D1 DLG3 CD2BP2 DUSP10 ELAC1 GPR180 DDHD1 RPL19 MYO5C DARS1 TMEM242 GGPS1 MESD SAXO6 SCPEP1 LRP12 TRIM14 AP4S1 LYRM4 COX11 ARMCX5 C1GALT1C1 USP46 ERCC8 BRAT1 RBFOX3 SAMD5 MYH11 C6orf120 CWC15 RPS2 TADA2A DNAJC5G PPP1R10 TMEM169 TRANK1 EHMT2 ADAM19 EXOSC4 MSH3 C11orf96 TRIR ISG15 RPLP0 HS3ST4 TBC1D17 STAC2 ZDHHC24 AIF1 PSME2 EIF3D ZSCAN31 TMEM101 ZNF280C EIF5AL1 ACE SKIDA1 NIT1 LYSET ORAI3 MRPS34 GTPBP8 DAG1 MRPL40 MAN2B1 EBAG9 SAG DRP2 CCZ1B XKR8 PLK1 NOG YBEY APOO KCNK12 ATP8B4 ALKBH2 C19orf25 PYM1 RNF125 BCLAF3 MANEA SRSF7 IL11RA BEND5 PGLS TXNDC17 RNF146 MMACHC ZFPM1 MRM2 ZNF790 CYB5R2 NRBF2 SIGLEC10 PFDN6 PIGH DMAC2 MCRS1 SEMA6B PTPN7 HLA-DRB1 HAGHL FECH PMF1 CATSPERG UBTD1 ARAF PPIP5K2 DPY19L3 GDAP1L1 ARV1 C1QA NIPA1 FAAP20 MPG RGS8 RACK1 ARL1 TM2D3 VAT1L YARS2 PSMD10 TMUB1 UBE2D4 KCND2 GINM1 MED22 ZNF284 ZNF687 PWP1 SEPHS2 DHRS4 TMEM222 VKORC1 ADD2 ANKRD13A YES1 RHOC SRPRA NPY5R USP16 NOMO1 RNF180 DNAJC17 CHD1L MCUR1 LYPD8 ZNF684 CHRM3 CPTP RDH14 ANKRD33B RPS8 SPIN2B SF3B6 PLPP2 ADPRS NDUFS7 CBX3 MPV17 VAV1 MRPL34 TIMCC OSTC NPHP4 RUSC1 KIAA0319L ZFP62 DDX20 H2AJ YIF1B LRRC73 DCPH1 TM2D2 SELENON LSM6 SLC8A2 FTL TMEM167A TNFSF12 CMC1 NSUN5 FBXO4 MRPS30 PFDN4 INHBA GRIK5 NDE1 FGF9 CFAP97 ACD PPFIA4 POP1 SLC25A24 INTS15 NECAP2 IMP4 AKR1A1 ERVK3-1 KDSR CACNA1H KLF16 DCAF13 METTL9 HEATR3 DBI DORIP1 STK36 CHAMP1 CPSF3 NOMO2 ADRA2C MPPE1 TIPIN ZNF354C CNPY3 RNMT ASB13 RPL36AL FAABTP ITGB1 UQCC6 PSAT1 DDRGK1 ALDH18A1 FSD1L DENND10 SLC35A1 RHOA NUDT12 GBA1 SYT6 SAMD10 TLL2 POLR1H TOB1 TERF2IP ZNF236 UBA52 C1QC S100A9 RPS9 TRUB2 RPS19 DGKQ THNSL1 SHISA8 TMED2 PPIB MYEF2 RPS24 DCK UBXN4 BIVM EIF1 RPL8 DHRS4L2 TOX4 FDXACB1 CTSC LRRC75B CORO1B CDK10 MED30 SWI5 GSPT2 CLPP BROX TUFM SLC12A9 CDH23 PNMA3 SNX21 RCBTB1 TESPA1 STARD3NL CYB5R1 BLOC1S2 CRTC2 KRT10 ADA NMNAT1 PDZD8 ASB8 MRPL10 C4orf33 BOLA2B SAR1A LEPROTL1 TMEM161B CD276 PSMC2 AKNA CD63 ABTB1 CMSS1 OSBPL10 CXCR4 RSU1 HDDC3 PLRG1 AGAP6 GORASP2 NACA2 LRRK2 SLC33A1 TVP23B ZNF665 MAGED4 CYP46A1 CD2AP TMEM64 AP3M1 GPR19 SUMO1 C17orf75 TMEM135 KIAA0825 ENAH TRPV6 ZNF429 SAP130 DHX29 MYO1B SAC3D1 ZC3H4 ZNF174 DMAP1 SRP19 PANX2 NEMP2 PIGB SMARCD1 ENOPH1 TMC6 MUTYH MRPL36 MANF PIGL FBXW8 HCN1 ACBD4 FAM89B FAM161A ARL14EP HCCS ZBTB41 PRXL2C STARD10 FSD1 RPS18 RIN1 SLC35H1 SDHAF1 FNBP1L MINDY1 NBN TRAM1 COPS6 FBXL8 ZFYVE19 ST3GAL3 MTMR9 CRYAB SUSD5 AKT1 H2AX ARHGAP15 MROH8 WASHC3 BSPRY THSD4 SLC25A14 ABCA1 CDR2 SAYSD1 LRWD1 BCDIN3D DSCC1 TMEM50A CEBPZOS C1QB MEN1 MRPL52 DTX1 TIPARP THAP8 POLE4 NUBP2 PDZD11 TXN2 MREG TRPM2 ASCC3 ZBTB14 PEX11B FUZ ATAD2B UCHL3 NABP2 ZC4H2 MRPL48 SFXN4 B4GALT6 SH3RF2 UBLCP1 CCNJ PRKCSH RPS3 RNPEP CCNO SERPINB1 ATG4D PDCL ANK1 PDIA4 C1QBP RAD23A CREG1 BLMH NME5 MRPS10 PAK4 GSS YIPF6 ZNF567 TMUB2 MRPL23 BBS10 STRADB MOSPD3 ESRRG UBQLN2 PCIF1 RPL24 HAMP DDX59 PDK2 PPOX TRAPPC2B SPOCK2 HMGXB3 NEXMIF ZNF619 PA2G4 ZNF688 CHCHD4 LRTM1 ZC3HC1 YAE1 CERS5 GORASP1 CAMKK1 REXO2 SMAP1 PRH1 NECAB1 FCGR3A GXYLT1 ANKRA2 MRPL32 AREL1 XBP1 FBXL19 OCIAD1 C1orf35 TSEN54 COMMD4 GUCY1A2 TMEM60 EMB C14orf119 RNF103 CLINT1 TMEM121B UEVLD GPATCH3 NUTF2 MSRB3 TMBIM6 PTS PRR36 C1orf54 SCAMP1 ZNHIT6 ZNF865 PABPC1L2A TAF5L ABL1 PTPMT1 HEATR5A COX17 MYH9 POLI ERMN DYNC2I2 CRX RASSF7 ZFR2 PQBP1 SMIM15 YIPF3 ERI2 TIE1 CD300A EXOSC7 CHEK1 RPL37 PSKH1 ANXA5 JRKL MRPL22 SGPP2 LPAR5 RPS25 TTC8 TFB1M ZNF451 NAGA RNF112 NAT9 NIF3L1 CFH ZNF589 ELOF1 ZFP30 RNPEPL1 AVPI1 LSM8 DDX10 GOSR2 RNF113A FAM217B EIF3G LAYN ASCC2 RANBP1 SCRT1 TMLHE IAH1 LSM12 PPWD1 ELP6 TMOD1 ATF7IP2 ZMAT4 MCHR2 IGBP1 TMIGD3 CNDP1 TRMT61A LANCL2 ZFYVE21 AMH SPTSSA ALG13 TARS2 PNPLA2 ANKRD34A IGDCC3 C1orf174 TLR5 RMI1 N4BP2 JMJD8 CCDC160 ASH2L ULBP2 MVD PPP1R26 KCNC1 DCP2 SUCLA2 LMF2 ZNF350 AQP11 ZNF777 EIF6 RPL36 TOMM70 PELI3 SF1 TMEM250 SMIM30 ZNF438 KIFBP TSPAN31 GEMIN6 EXT2 ATOH8 ERGIC3 MED31 SARM1 CAPS2 KICS2 PLPP5 PPAN RIOX1 PDK1 GRK6 SLC25A34 ZFP14 MTFR1 TTF1 IRF8 COX10 GYG1 TIMM8A UBE2Q2 ZNF514 MRPS15 CSF1R ADIPOR1 RNF208 POLR2J EMC2 TRAPPC4 MNAT1 SLC38A11 FAM153A ZNF527 JAGN1 ABCA7 PTCHD4 SPRYD4 INSM1 ZSCAN9 RERG ARPC5 CTF1 USP39 E2F1 MRPS26 VDAC2 PPT2 ZSCAN26 FOXRED1 ZNF333 LHFPL5 RMP64 OTULINL KCNQ2 CORT CHIC2 TMED7 ZBTB48 TBCB PECR PABIR3 ADCK2 ZNF606 RNF25 RPS27 GIT2 QTRT1 CES2 RPL29 DHPS POGK FAHD2A DPAGT1 TXNL1 FZD8 RPSA2 IFT20 ZBTB45 NAB1 NGLY1 CCDC22 UFL1 CELF4 PLAGL1 EXD2 UNC50 FYRD1 LSM5 LYRM1 SLC25A46 MEX3C THUMPD1 ANKS3 U2AF1L4 SCAND1 PJVK GOLT1B ABCG4 ISCA2 ZNF565 TMEM267 H3-3A SPATA6 SMAP2 SKIL SNRPC ST8SIA4 B3GALT5 HES6 NUP37 PLXNA4 DNAJC18 MRPS22 EIF4A3 ARSD CHST12 GPR158 NUDCD2 CES4A AAAS CIAO2B HARBI1 NOVA1 TMEM138 ALG1L2 PPT1 DIPK1B GPR137C SLC26A2 PRMT6 ZDHHC16 FAM156B FASTK DDX49 PHB2 TMEM167B DYNLT1 SYBU NIPAL2 PABPC1L BANF1 NYAP2 FRS3 SFTPC MZT1 CHRDL1 UNG HEXA TRAPPC3 MRPS23 TMEM254 PPP2R5B ZNF346 SCNM1 LNX1 GTF2A2 SLC30A5 C4orf50 ZFAND4 STT3A KCNT1 NIT2 RUNDC1 H2AC25 STMP1 TERF1 PGBD1 ALG5 PIGV SMARCD3 ALDH3B1 PABPC4 MRPL58 ZNF576 MTRES1 NOMO3 ENTPD5 ZCRB1 MYG1 HSPA2 METTL17 ZNF426 WNK3 CAPZA1 MAN2A2 NUP42 BPNT1 FBXO2 U2AF1 TLCD4 ARL6IP5 TMEM198 SRA1 ACCS POP4 KCNG3 ZNF302 SHC1 RBM4 CNOT9 RPL31 ARMC1 POP5 ZNF18 KCNN2 PIK3IP1 NECAB3 MPDU1 SAR1B CNIH3 KAT14 MRPS28 GDAP2 TAS2R14 PRCC PDLIM7 RNF214 KIF13B URI1 PABIR2 NANOG INPP5B ZNF804A TMEM126A TNFRSF25 TMEM39A CRABP1 HNRNPA1 TMED9 CMTM3 S100A13 PGM1 MOV10 BZW1 CHURC1 TPT1 CORO6 ZNF26 DDX28 C12orf43 FBXO45 ECI2 ZNF354B CARF ALKBH4 HOOK1 SGSM3 KYAT3 KIAA2013 CYBA PEPD TUSC1 PIGQ ACSL6 TSN TM9SF1 NLRP2B MRPL13 MIF4GD ANKRD54 ASB1 UXT SDHD ZBTB49 SNAP47 ATAD1 EXOC3 TAF9 RPS4X PPP1R7 PEX39 C2orf76 TBC1D7 MRPS18B HMGCL RAB4A GMPS SRSF8 FAXDC2 ENDOV IMPDH2 VAMP4 CREBL2 GLT8D1 MPP3 RBM45 SFR1 PEG3 BORCS7 TMEM39B ZNF853 NEFH UBIAD1 ANKRD40 TRIAP1 CCSAP C6orf47 MYH7 ATG13 ZBTB34 OXSM ELMO2 ZNF76 SPAG8 SAT2 ZFP3 ORMDL1 RPL7 PLPPR3 HSD11B1 NDST3 MRPL11 ZNF211 ZNF30 LTN1 GNG11 TPRA1 MYO1F CTSZ ZNF266 ARMCX1 CEP120 SFXN1 EMC8 CYB561A3 HSPB2 MFN1 RTRAF ELOC POLR1F INSIG2 MCRIP1 RTL8B FAM53C NUDT18 LY86 UBAC1 SRSF6 BCHE RHBDL2 RPS7 HACD2 MRPL47 CFAP298 RPL13 ZBTB10 IKZF4 ZNF425 ZNF205 CYBB RPS11 UQCC3 EIF2A MRPL19 PLEKHA3 VMA21 CTSF CCDC71 PTMA TP53RK TXNDC12 DRAM2 NOA1 FAM120AOS CHST10 C2orf92 PSMC5 BTF3 ZBTB17 MANBAL REPS1 TIMM10B LMOD3 GPX7 ARSA DNAJC24 LRRC8D TWF1 AKAP12 CNDP2 TTL MRPL33 TMEM131L RAB2B OARD1 FAM171B FBLIM1 FAM174C TRIM54 EXTL1 CCNG2 DNAJB11 MANSC1 RABEPK ZNF582 BAK1 ZNF189 IFIT5 SUPT4H1 SDF2 CTNNA2 ZNF396 DOLPP1 DRD5 RPS6KA1 TMEM196 USP51 HLCS MIMS2 RNF128 TMEM187 RWDD1 XXYLT1 FOLR2 ZNF471 TMEM259 ZBED8L NPIPA8 TTLL1 CCDC127 ZNF181 TEX264 GABRA2 NPPC TBL2 SLC25A16 ANKRD55 EMG1 TNFSF10 COPS7B RAPGEF6 CDKN2A ZDHHC8 MAD2L2 GCLC ZNF674 INO80C CCDC78 DDHD2 MRPS2 TBCC THYN1 MCF2 CIAO2A ENG FAIM FNDC10 REST TMEM177 ERAL1 NSFL1C AIMP1 MSRB1 ARLN MAPDA ZNF285 ZFP1 LSM10 ZNF524 MAP3K12 MAP7D1 RAB5C CFL2 ZFP82 ERP29 ELP5 WRNIP1 ZFP64 RCHY1 BZW2 SELPLG NEURL1 TADA3 COMMD2 ZNF132 LMAN2 UNC13A PAXIP1 ALG8 PLS1 ZSCAN29 ZNF253 KCTD17 ZNF737 VARS1 RPL22 GNPTG ZNF761 GFER RNF34 CIRSR PCDHB15 MTX3 GAL3ST3 ADGRE2 ADRM1 MRPL16 RAB33B MPST RPL21 EID2B SNAPC2 C21orf91 NMRK1 PEX14 PIGP MLF2 MADCAM1 FAM32A CCDC12 ZNF503 PDIA3 HEY1 ZNF121 HPF1 CCDC47 COMMD5 ATIC PDE7B MATN2 NLRP12 EMC4 MMP14 NT5C3B MIEN1 STX10 ZBED11 GABRB2 CCS UBE2V2 ALG3 NRIP2 ADAMTSL5 BNIP1 RNF212 DCLRE1A EDEM2 GAR1 COL26A1 CCZ1 DRG1 LETM1 C12orf60 SLAIN2 TMEM230 KLHL31 PEMT VMA22 TFDP1 ASMTL NETO2 IFT70A INTS14 SNX30 VWF UBTD2 ZNF517 BAG5 BCS1L RBBP9 JAK3 ZNF500 PFN1 ZNF875 SYS1 MIA2 COBLL1 AKT2 DBR1 RMDN2 LYPD5 TMEM100 SLC39A6 SEC11A ACADVL ACTR1B TCERG1L TRIM46 FUCA2 NHLRC1 D2HGDH PABIR1 DPH2 ARPC5L CELF5 ARMCX6 ZFP37 LZIC RBM4B TBL1XR1 CXorf38 STOML2 ZBTB6 NDUFAF1 PMEPA1 PTTG1IP UBL4A PRR3 KCNB2 TMEM38B RPLP2 JAG2 KIN RAP2A SARS2 TMEM11 RFT1 LIMD2 ZNF146 DLGAP3 MCRIP2 LSM2 EDC3 SLC31A2 MRPS27 ARHGAP28 RFNG NDP DDX39B MGAT5B ZNF823 GABRG3 NSMCE4A FGF7 NTHL1 C19orf12 RPS27L PIR CRH POGLUT1 KIF17 ZNF862 CTU1 SLC38A12 PEX2 RPL7L1 FUNDC2 RPS5 FBF1 SH3GL2 SLC20A2 MOCOS APEH ADPRM CDKN1C ZBED8 TM2D1 IMPACT ZNF689 COX18 TMEM179 NSMCE3 TSSC4 COMMD9 ZNF711 ZNF613 RARB AP4M1 PPP1R3D ZNF7 ATG3 MTERF3 MEX3D SLC12A8 PNKP TPBGL LAPTM4A GTF3C6 MPLKIP PIH1D1 H2AC18 TRMT112 CENPX CD14 CDC5L GPR63 TEFM ADGRG2 C19orf47 PTRHD1 SMIM20 REEP5 SIKE1 SMOC1 SNAPIN TSFM WNT7A YWHAQ CCDC106 LST1 PDCD2L PCYOX1 LARP6 LYPLA1 ZNF543 TYSND1 STARD13 SMIM13 KSR2 B3GALT4 ADI1 DELE1 NAGPA ZFP69 ATRAID APEX1 PAIP1 ABCF2 SLC12A4 NUDT16L1 MED19 SLC16A1 HBEGF MUL1 RNF167 DLX5 APBB1IP MIX23 PTPRR PRADC1 RPS13 ACBD5 ADH5 ARL2 RPL23 PARD3 MAD2L1BP DNAH1 RABEP2 ARPIN KIAA1549L CRIP3 PACC1 DUS1L METTL23 USP44 NEDD1 IFIT2 KCNMB1 ZNF660 ZNF420 ZNF268 VAMP8 AMPD2 ERI1 PPM1G CARHSP1 GSKIP RBBP7 PAXX STING1 AFF2 RPS6 NDUFV3 ARMC10 BPGM H6PD AKIP1 ZNF227 PDIK1L TNFAIP3 TRPC3 PORCN PABPC5 MIGA1 NIFK BRINP2 COMT SLC35B4 PIM3 FSAF1 TOR2A TSPOAP1 SWSAP1 LIPE NOS1 FANCF CHMP2A DPY30 IDE PRRT1 FYB1 NCBP2AS2 METTL18 C15orf40 DDOST GSTZ1 CEP97 PAK1IP1 PTGIS CPT1C CNIH1 SENP8 PPP2R1A TOX2 CHMP5 TIGD1 CCDC32 UQCRC1 FCRLB DNAJB12 GUSB TFAM HEMK2 HYAL1 ZNF45 COG7 SRRM3 SNX32 PRSS36 MAP2K2 TCTA RRP36 MLYCD UMPS IDH3G GABRB1 KRTCAP2 PIWIL1 ARK2C MCOLN1 NME4 MTA1 IER3IP1 ISOC1 SSR2 ZKSCAN2 FAM3A ABCC10 ZMYM1 PIGO RBSN FKBP8 SCAMP2 PYCR3 UNC13C PGP COQ5 IFI27 SYVN1 ETV5 NCSTN FCF1 UBE4A TEDC1 PHF5A NUCB2 SPON2 RABGGTB GGA1 RHOT2 S100A1 TSLIG3A CLTA KCNH3 BRMS1 DET1 ZKSCAN4 TSEN34 TMEM175 TRMT10C PYROXD1 DHX30 METAP1D C8orf76 ENTREP2 GPRIN3 WFDC2 ADGRB1 CAPN10 RAB6C ZNF511 LZTS2 PPIL1 TRMT10B WDR18 SUMF2 GALR1 MOV10L1 HSD17B11

Column: 41467_2022_35388_MOESM10_ESM.xlsx-Venn_OL-Unnamed_11
Caption: anatomic regions is shown in Venn diagrams for OLs (Fig. 6a and Supplementary Data **8**)  Supplementary Dataset 8
Genes (1087): THEM6 P4HTM CDIPT MCAT C11orf87 HMSD UBA5 APOOL USP5 SVBP PTAFR SPIN2A TPI1 EGR3 SRI RMND5B COPRS TMA7 AP1S1 ADCK1 CBR1 SDHAF4 AK7 SYNGR3 CDC37 SLC15A4 FFAR4 SPCS1 CCM2 TPM3 SPDYE6 ZNF462 CNR1 GAMT SLC33A2 RECQL RAN CAMK2A BCAP29 ACSBG1 RNF19B AKR7A2 SFT2D2 SMIM5 FAM204A KRABD4 GEMIN8 CX3CL1 ACYP1 ACTR10 FAHD2B CISD3 OXCT1 NDUFA8 PRIMPOL ERH NSMCE1 EIF3C BEX1 MRPS12 GUK1 SLIRP PNOC GM2A SLX1A FAM174A MRPS17 TMEM208 SURF1 MICOS13 NDUFS4 MRPL51 NLN SPDYE14 RAB27A FAM131B RHOB ARL4D SH3BGRL2 HDDC2 RPS15A TWF2 RTL8A STAG3 CHCHD5 SUSD3 STK16 PSMB7 ILF2 ATP6V1G2 ST3GAL4 ECHS1 PRPS2 DAP CALM1 SELENOT MAP1LC3B SSR3 ZNF428 POLR2E DDN ALG9 SMU1 RPL41 FANCE B4GALNT1 CDHR1 RNF187 TMEM41B DUSP7 PCYT1B NDUFAF8 GIN1 TAX1BP3 GIPC1 TRMT2A CSNK2B DOLK REX1BD SNU13 PSMB4 COMMD8 EXTL3 WDR83OS PDCD5 C19orf73 FILIP1 PARL PSMB2 TMEM106B METTL15 DDR1 SMCO4 TVP23C MRPS21 MMP24OS HR GRHPR CD83 PIN1 PTGFRN TMEM126B SYNGR1 ATP6V0E2 UROD NDUFB1 GOT1 IMMP1L SCP2 GLRX5 UBXN6 FLRT1 SLITRK4 ATP13A2 FAU MCTS1 JUND NAT14 COXFA4 NT5DC1 CDR2L CXCL14 DACH2 PHF24 CABCOCO1 PET100 RPA3 SLC25A5 EPN1 SNCB FANCL ZNF25 PPP1R2 MIEF2 PDP1 DTD1 G3BP2 RPS28 MGST3 AKAP7 AZIN2 DNAJC12 CUTA NSDHL G6PD SPAG7 CFC1 XRCC4 RDH11 GET3 CYCS PFDN5 DNAJC30 PJA1 ALKBH3 NDUFB2 UQCRH SEC61B DNAJC4 TBC1D24 OXLD1 TMEM8B GPX4 ZIC1 RAB32 NDUFAF3 FGF13 PSMC1 MPV17L IFT25 PDCD6IP TMEM256 HIGD2A GALNT10 USP40 GNB5 DMAC1 RPL15 RNF5 ZNF226 NDUFS5 VPS25 TMEM9 SMIM7 ZNF81 PPIA ALDOA HCN2 NAP1L2 TMEM14C BTBD16 RAB3A COX7B AURKAIP1 RPL27 LYRM2 COX6B1 CELF3 NFU1 PGAP4 P2RX4 ELOVL1 TST ZNF775 GABARAPL1 ZNF414 SLC25A45 COA4 BRK1 CFAP20 KCTD2 POLR3K CLEC11A ATP6V1F CALM2 SLITRK3 SCRN2 NME1 USP30 CDO1 POMGNT1 AMER3 MRPL43 TOMM20 TMEM129 VSTM4 TIMM13 BRI3 TRAM1L1 HMGN2 PPIL3 SRBD1 GAD1 USO1 MLLT11 IPO13 ITGB5 NOC4L TRAPPC2L RBFA NINJ2 PYCR2 ODC1 BEX2 TSR2 SLC10A7 KLF3 LDHB SYPL1 LGALS3BP RIN2 PIGU PRKAR2B PPIF SSR4 IDS DPH6 SELENOS VPS28 ZMYM4 PRAF2 RPS12 MICOS10 CAP2 ZFHX3 FAM177A1 ZMAT2 POLR2K COQ4 STX4 PRMT7 DUT TMEM191B LIPG CDC34 INSYN1 NELFE UQCRQ TRIM66 CYB5A RXRB C12orf57 MAGEF1 C1orf198 TAPBP EBPL COMMD7 TMEM160 SLC45A1 SSPN ERMARD CZIB TMEM147 HNRNPDL C8orf82 SLX1B USP13 EXOSC5 SNX17 ACVR1C FXYD7 SCOC TMEM14B PRELID3B TCEAL5 PSMD2 PSMC4 RER1 COPZ1 JMJD4 ZSCAN5A ARPC3 NAA38 PHPT1 SSR1 UQCR11 PNMA8C TARBP1 USP12 SDF2L1 HSD17B8 CRPPA THAP7 WSB2 FBXO36 CACNB3 NHLRC3 PRDX4 NKX2-2 ABCC4 SLC6A17 TET1 RPS14 TMTC4 PEX19 AIF1L SLC7A8 NBPF11 CASD1 PSMB5 GPR22 ENOSF1 MRPL15 SNRNP25 DCTPP1 MRPL46 GET1 SPDYE16 FLYWCH1 ANKRD65 CDC23 DBN1 MRPL57 MZT2A ECH1 LLGL1 MAGED4B EBP ZNF658 ZNF585B ETFB HSD11B1L DDA1 NDUFA1 FLYWCH2 HINT1 ZNF496 CFL1 TXNDC15 PRSS3 LDOC1 ATP6AP2 PPP1R11 NSUN3 TMEM219 PEX16 PEX7 GRIN2D LHPP NDUFAB1 SERF2 LAMTOR1 SAP18 CIRBP CNPPD1 NDUFB8 CLIC5 SNRPD2 SLC25A11 SCHIP1 GSTP1 HSBP1 STEAP1 CYRIB SAMD8 HAX1 AKAP17A UFC1 ANTKMT NDUFB4 CDH6 TM7SF2 NDUFC1 RAB33A SMIM29 CACNG3 IBTK HPCAL4 CPPED1 RPL38 FAM20B GPRASP2 CEP41 ADAMTS2 C17orf58 TMEM223 CSTB ABRACL MRPL24 KBTBD12 METAP1 DHRS1 CCDC43 PRKAA1 RPL39 PNMA1 GCNT4 SNRPD1 TMEM209 OPRL1 DLG4 FIBP TSPYL1 BAX MGMT APLN CDKL2 MOAP1 TOMM7 DRAP1 MUS81 ATP6AP1 NOPCHAP1 SLC66A3 NUDT2 STARD4 DIO2 DNAJC15 GPS1 NPY MAGED1 GALT PARK7 FAM229B CLTB IPCEF1 RAB3C STRADA NEURL1B PRCD NICOL1 TIMM8B UQCR10 ALKBH7 GPNMB MYADM DGCR6L TXNL4A PFDN2 FAM76A ATOH7 CYB561D2 DCTN3 MRPL21 EFNA3 NDUFS8 B3GNT7 DCTN2 EI24 SV2B BPNT2 RPL14 MDH2 PLS3 SSNA1 RCAN3 CA11 CHCHD6 DIPK2A GANAB TMEM205 HOPX SHISA4 APPL1 JOSD2 G6PC3 ZNF488 SQLE UBE2M PFDN1 GTF2H5 H2AZ1 TUBGCP2 GABRG2 GALK2 BOLA3 MRPL45 STXBP3 ENO2 DTWD2 MBTPS2 PGAP3 SNRPB2 VSTM2L BAG1 ARL6IP1 LKAAEAR1 CNRIP1 PSMA1 MYL6 BEX5 RFFL OTUB1 NUDT14 SUSD6 RAP2C CHID1 SPCS2 ARPC2 ZNF234 CCDC61 NCEH1 MTRR NDUFA5 THAP5 NLRX1 OST4 RBX1 NEDD8 NUP43 HGSNAT KRT17 TMEM128 NDUFA2 GALNT6 BOLA1 NIPSNAP1 NDUFB6 ISLR2 AP2M1 C19orf53 GABRA1 PGAP2 PSMB3 MZT2B ARPC4 ARMCX3 NAPG TSNAX RBM43 CLSTN3 CCDC50 TMEM134 TECPR2 NDUFB9 UQCC2 NAXE CD4 OLFM1 BLOC1S1 ZNF485 NAGLU PAQR6 SLC25A3 GHITM SLC9A6 ZNF195 NDUFB7 COPE MRPL41 GLOD4 COX8A RPL10A ARF1 ZCCHC4 HES5 C2orf72 C2orf68 MRPL27 SRM SLC25A4 ERLEC1 DHFR2 PDHB NTPCR CYB561 ATP6V1D SKP1 PACSIN3 UBL5 PPP1R17 FAAP100 CHADL BCAP31 PCYT2 MEAF6 PNKD HINT2 PBX2 PTPN18 SELENOF LGALSL SPESP1 BORCS8 KRT222 LSM4 MXRA7 ANAPC11 COX5A KISS1R GPD2 SLC35F6 B4GALT7 ZDHHC12 FUCA1 MAP1LC3B2 HHATL IFNAR2 MEA1 IFT43 RPS27A BAD COMMD3 DMRT2 SHF KLHDC9 PSENEN COX7A1 TMSB10 TMEM170B NSUN2 BAG4 MRPL17 CEP15 TBC1D19 POLR2I TIMM10 SEC22C THAP6 PSMG1 NSG1 PPP3R1 GNG4 DYNC1I2 RUNDC3A RHNO1 AIFM1 MYCN MPC1 HMOX2 MAP2K1 TCEAL7 APBB1 ALDH1A3 COX14 HRAS ZNF691 KRABD5 SCFD2 PRR7 EID1 LCLAT1 ITGAX CYC1 LAPTM4B ARPC1A TMEM18 RNH1 DNAJC19 ID3 FAM131C DNAJC16 MRPL12 COX6C GALK1 TCEA2 MTPN NRXN2 MPP1 KIAA1755 PEBP1 RGS4 ZNF624 PACRGL POC5 TMEM165 RPL12 LDHA MTERF2 POLR2L ANGEL1 TOMM22 COX7A2 THOC7 YWHAB H4C3 ATCAY COA3 ISCU NT5C COPS9 ITPA GPC1 FBXL2 SEZ6L2 MYDGF LYRM9 PPL MINPP1 LAMTOR4 MDH1 CEP63 DPH7 UQCRFS1 PSMC3 ADAMTSL2 SLC25A6 SELENOK RAB11B COA8 GOLGA8M COX6A1 FKBP9 TUBB TSLIG3C PPCS COA6 BABAM1 SAMM50 COX5B RUBCNL PLPP7 EPB41L4A RPL7A MRPL35 ZNF573 SCMH1 SELENOM IFFO1 TCEAL2 TMX3 PUF60 AP5S1 TUSC2 RNLS CHCHD10 COX7A2L RHBDD2 ERMAP GALC F8 STOX2 APH1A SEC61A2 CLCA4 PSMB6 PRMT1 SKIC8 DDIT3 TMEM14A ASPHD1 FLVCR1 KCNV1 SYT7 SEC62 EIF3K POMP ZNRD2 TSPO FAM234B AFG3L2 YJU2B RNF135 RABAC1 FMC1 SMPD1 TRPM6 MRPL2 WFDC1 PPP1R3F C11orf24 ATP1A3 PCCB TMEM59L DYNLT2B NDUFA3 CCDC167 NSRP1 RPL35A CCDC85B TMEM141 AGPAT3 RNF181 PTGES2 ROMO1 EGFL7 AP2S1 ZBED3 LRPAP1 NDUFA12 SPDYE15 TRPT1 MED29 PSMD8 NDUFB11 CAMLG APRT DAD1 MRPL55 MAPK3 C15orf61 P2RY13 LETMD1 F8A1 SSTR2 NDST1 BEX3 SUMO2 SEC11C IFI27L2 GSTO1 TZMP1 RPL34 POLR2G TM9SF3 DBNL NDUFB3 POU2AF1 SRP14 PHYKPL MRPL54 ACTR6 SMDT1 SUMO3 DCTN6 DNAJC13 ZNF682 LZTS1 TMX2 PAK6 STOML1 HCFC1R1 TRAPPC6A LNPK SCLY COPS7A NECTIN3 SULT4A1 FAM162A ACTB MED14 TMEM80 FAM178B CHRM1 ALG11 ATOX1 LMBRD1 HEBP1 SF3B5 COX7C IDI1 TMX4 TMBIM4 SIVA1 TPPP3 NUDT11 CMC2 COX15 ZNF208 SGPP1 PGAM1 SPDYE3 ARPP19 DERL2 CDK5R1 RPL26 TMEM42 TP53TG5 THEMIS2 UBE2S DNAJB9 TMCO1 PXMP4 TMEM41A FIS1 DAB2IP EXOSC8 DIRAS1 EMC3 ACAA2 SEC61G ATP1B1 UQCRB PKIA MPC2 SMIM26 DESI1 GMPR2 BEX4 ANKRD10 SUB1 EEF1B2 NDUFS3 SERINC3 SPACA9 GADD45GIP1 C1orf115 KCNJ4 POLR3GL ASPDH IFT22 TCEAL4 CDC42 GABARAPL2 WNT10B EPM2AIP1 S100PBP GATAD1 GCNT2 CTDSP1 CORO1A ERG28 NRSN2 PTPRN ACTG1 LRTM2 MSANTD3 RPL9 DERA SUCLG2 F8A3 ELOB B3GALNT1 TMEM87B PRDX5 PLCXD1 TCEAL8 HEG1 DGCR6 MRPL28 MAP9 PSRC1 PRKACA EIF3CL TRAPPC1 BORCS5 LSM3 METTL26 TKFC CCN5 PSD3 SELENOW HIGD1A BBLN GRAMD2B ATP6V0B RGS3 HYAL2 DCTN1 DPM3 FH EDF1 PLEKHJ1 COPS4 ACP2 DEGS1 MMAA EGLN3 EMD SCN3B PSMA7 RPS3A CCDC149 NDUFA11 LAMTOR5 ITGAE RETSAT SLC71A2 POP7 VPS35 CIPC TMEM33 FKBP2 ZNF107 GALNT13 SEL1L PPP1R14C MSRB2 PLGRKT CISD1 ZNF362 NMRAL1 MICALL1 PIGBOS1 MED10 LAGE3 CUEDC2 MAN1B1 MPV17L2 CDC42EP2 NFS1 RRAGA NDUFS6 RAB22A DEDD TMEM218 GPX1 TPK1 WARS2 CTNNBIP1 ADCYAP1 TMOD2 RBP1 HHAT LAMTOR2 TSPAN13 GUCD1 CHCHD2 NDUFB5 SOD3 NDUFA9 FUNDC1 CUL2 ARF3 PTPN12 SCG5 TACO1 NDUFB10 LASP1NB UBE2QL1 MED8 MYL12B AGA FRG1 TXN ADAM15 BACE1

Column: 41467_2022_35388_MOESM10_ESM.xlsx-Venn_OL-Unnamed_12
Caption: anatomic regions is shown in Venn diagrams for OLs (Fig. 6a and Supplementary Data **8**)  Supplementary Dataset 8
Genes (356): TIAM2 BIN1 RRAS2 PDE2A PCMTD2 ACOX2 ANKRD36 CSMD1 RAPGEF2 ZNF678 NEDD4L COPG2 AK5 KLHL34 FIBIN SERGEF TMTC2 MBNL2 CSRNP3 BIN2 ZNF829 ZSWIM5 LDB2 SHOC1 ZBED1 MSL1 CARMIL1 TTYH2 MFHAS1 CAMTA1 CHSY3 TRIO NBPF19 PKD2L2 TBC1D3E CRHR2 LEPR TTC39C RNF217 GGTA1 BRICD5 MYRFL ZNF596 GUCA1A EFCAB13 NOTCH2 NFASC PLCL1 BCO1 FMNL1 FARP2 CLMN TFEB NOL4L CASK RBMS3 NUP210L GSDMB CNR2 PKP4 EIF4G3 CADM1 DOCK4 FRY TRPC4AP TMEM132C TRIOBP PIGF TTLL9 TBC1D5 MAK TNFRSF1B SLC4A4 ITCH CEP72 KIRREL3 MTCL1 SYNJ2 PKP2 SOX12 PITPNM2 GRM7 PCDH17 EYS DIRAS3 NFIB PIK3CD GRID2 NCAM1 LRCH3 MACROD2 NBEAL1 ARHGAP10 MCF2L2 CYTH1 ARAP2 CNTN2 UNC13D STX6 WWOX NBPF26 RNF130 UBE2E2 CACNA2D1 HYDIN ABCC3 PLEKHA1 CSPG4 FLT1 GOLM1 SNRNP70 CEP78 PXK TM4SF1 TXLNB CD22 RAPGEF5 CBFA2T2 H2AC6 ZNF718 SORCS3 NPIPB5 DNAAF9 TPCN2 KATNIP ADRA1A FERMT1 SPI1 NPIPB3 UBAP1L DIP2B MBD5 CXXC5 PDE8B GSDME RIC1 NSD2 BDH1 MRC2 SCUBE1 RIMS2 DLGAP1 ATRNL1 RAI1 ATG16L2 ATXN1 PLEKHB1 GREM2 LONRF2 ARHGAP21 PCLO KAT2B SYN2 ZNF704 ANXA11 LSAMP RALGPS1 LRRC1 PDGFRL CCNY PRAG1 ITIH5 SYCP2 MGAT4A C1orf21 CELSR2 PSPH TMEM263 DIP2C SEC14L1 NHS CRTC3 GALNTL6 PHACTR3 MSANTD1 AIDA HIP1 RASA1 HIPK2 UTRN IL4R CTTNBP2 GANC DGCR2 ARHGAP35 DTNBP1 SEM1 TMEM181 COL6A6 TOX DYDC2 WDFY2 OTUD7B KIAA1549 DOCK10 WFS1 PAPSS2 DHRSX ALPK1 ADAMTS17 ZNF638 QRICH2 TCAF1 IFT88 PWWP2A DDB2 PTPRK MTHFS CNTN4 GAB1 ETV6 CXCL16 AJAP1 MAP4K2 SOX6 MTHFD1L HEATR4 NEO1 LRRFIP2 ABHD17C PRMT2 ARNT2 ARL17B NLRC3 ANKS1B DIPK2B KLF5 HUNK GDAP1 ADAM12 FANCC GNB4 AGAP1 POLN SRRM1 PREX1 PPP2R5A PLEKHG5 SPTB GRIK2 GMFG FABP6 SUPT3H PNMA5 PPP2R3B APBA1 NCAM2 GPRC5B SH3BGR OR3A3 CYP26B1 ELMO1 CERS6 TNIK EBF3 P2RY1 TRAPPC10 TP53TG3 GPAT2 XKR9 CSNK1E RTN4 NEK6 TCF7L1 ADGRL2 SFSWAP ODAPH YPEL2 DICER1 EPB41L4B OPCML SIN3A BMPER FNDC9 ERBIN STAU2 HIC2 PLXNA3 P2RX7 KDM2B CLDN12 BMP8B ARHGEF11 SLC9A9 VEGFA CYFIP1 KIAA0930 SGK1 GSTM4 DNMT3A JMJD1C AMPD3 ABCA3 CDH20 CRADD FAM186A RERE CTBP2 TFCP2 EDNRB MPZL1 MYO18A MTMR11 IL13RA2 GPI DNAH6 ROBO1 IQCK ANKRD44 KCNIP4 H4C14 GALNT14 ARID1B SPOCK1 PDGFB GJB6 ENOX1 GBA2 KCNQ3 FHIP2B GNRH1 GNAQ CNTN1 SGSM2 VGLL4 DHRS3 ANKRD28 PDIA6 ABCA2 HIVEP2 SPTAN1 TSPAN3 SHTN1 ADAMTS6 MEGF10 AMER2 PKD2 RASGRP3 DST STAC3 ALDH8A1 SLAIN1 USP6 HIVEP1 CLIP2 NHSL3 ADAM33 CFAP54 ARHGEF10 MAP4K5 ATP8A1 AKAP19 GPER1 ASB14 NTRK2 TCF4

Column: 41467_2022_35388_MOESM10_ESM.xlsx-Venn_OL-Unnamed_13
Caption: anatomic regions is shown in Venn diagrams for OLs (Fig. 6a and Supplementary Data **8**)  Supplementary Dataset 8
Genes (112): ZNF469 NREP ULK2 BCAS3 PPP2R2C EIF5A2 KLF7 NBPF15 ZNF280D LRRC4B EEIG1 DTNB SOX8 STK32A AP3B2 INF2 LACC1 PTPN1 FAM124A PTMS PLA2G6 ATXN10 DYSF PLEKHG1 ELOVL2 HTR2A CFC1B KLHL32 GRID1 CBLN4 MAN2A1 CCDC144A MGAT5 TRPS1 CPNE6 MAP4K4 CNTNAP4 ARHGAP22 KCTD7 EPN2 LUZP2 ITM2C MCUB LCA5 ZC3H6 PAAF1 SLC22A15 MDK GAS7 TNFRSF13C EMC10 LMF1 PNMT NFIX PDE5A NPM2 DPYD ZNF160 FOXG1 TSPAN5 EPB41L1 CD46 QTMAN RANBP17 JAM3 XKR6 SLC22A23 SAMD4B NUP210 PDXDC1 NNAT IGFBP5 NUAK1 VSNL1 DNM2 EMILIN2 TUBB4B PCSK6 TDRD3 CHN1 NPIPB4 SGMS2 TNR ADRB1 MYH7B MEST TUBB2A SLC5A11 PKM MYO1E PDIA2 SH3BP5 AHRR SIRPA MYO5B OLFM2 ZBTB20 PLD2 ATP9A ANK2 ZNF521 SFRP1 ZNF827 SULF2 PHACTR2 RGS17 OCLN SLC45A3 PHACTR1 DNM3 PCDH8 FHIT

Column: 41467_2022_35388_MOESM10_ESM.xlsx-Venn_OL-Unnamed_14
Caption: anatomic regions is shown in Venn diagrams for OLs (Fig. 6a and Supplementary Data **8**)  Supplementary Dataset 8
Genes (550): CNKSR2 EEF1A2 JCAD SIPA1L1 CREBZF SLCO2B1 ATG4C MYRF CAVIN4 RASSF2 LYSMD4 JAKMIP1 ENTPD3 EDN1 GNAO1 ERICH3 SLC46A1 DOCK1 HTRA1 ACSL3 FOXN2 CLCN4 TRPC1 TUSC3 FBXL7 OR2L2 PPP1R21 OLIG2 ZNF649 PLAC8L1 GATAD2B FN1 TNNT1 ASXL3 LMO7 DOK6 NETO1 IRAK3 XKR4 ZNF347 FHOD3 FBXO27 SUSD4 TRIM2 LDAF1 ZNF667 RPS6KL1 SLC49A4 MAPK12 ARGLU1 SH3PXD2B RNF175 SLC44A1 RGS7BP CD55 RBMS1 RCN1 ATP2B1 RNF2 PHLPP1 TGFBR1 COL5A2 ACAP1 PAOX CPM APBB2 TESC KCTD1 ZNF568 PCDH1 ABCA8 BHLHE22 ST8SIA3 NOL4 RPS6KA6 GRIA2 MYLIP RBM48 PIP5K1B HTR2C ST3GAL6 NOTCH1 ICA1L GPR12 HAGH KCNAB1 UGDH CSMD2 SRC STIM1 RALGPS2 SAT1 ZNF382 CPNE2 CACNG4 HYCC1 NCKAP5 PTPRO SLC35E2B MFF TMEM63C BICC1 DOCK5 LRRC10B FOXN3 ADAMTS3 SLC6A12 BLNK SLC38A9 FBXO7 MMP16 PCDH10 MEGF9 PIGZ CNNM1 NTAQ1 FUT8 PRIMA1 PCDH15 SORBS2 SPRED1 SNX7 SMAD3 SMIM12 CFAP74 PKN1 SYTL5 TMEM132B DISC1 DENND11 CNKSR3 TBXAS1 MITF TMEM170A WSCD2 LRP4 ERBB3 SH3D19 HSF4 GOLGA7 RIMKLB ACACA UST THNSL2 STIM2 DUSP8 RHBDF1 GRIN1 SERAC1 ITPR2 NXPH1 TMEM184B MARVELD3 PCDH7 MRTFA MAF AFG1L RAP1GAP NSF KCNA1 LAMP1 DOCK6 SLC16A10 SPTLC2 NLGN1 PPP3CA MAP3K10 LRRN2 KDELR1 TBC1D3D DACH1 PTGR3 SMIM14 SCN3A SCN1A MEGF11 SLC27A1 AMFR CDK6 FMNL2 MDGA2 PLPPR5 PLXDC2 DNAH17 CXCL12 HSD17B4 MILR1 TMEM109 RPL6 SLIT2 PTK6 HHIP DENND2A PPP2R3A ACTN1 GFRA1 MAGI2 TMEM229A NPAS3 ANO6 FCGR1A KHDC1 C11orf71 CAMK1G ZNF397 SCAMP4 MAL PRKCD ALCAM PPARGC1B TMEM91 NTNG1 RHOBTB1 PENK CDH2 GPR6 DTX4 SHC2 PPP1R1A EXOSC6 MCM9 SLC35F3 CLIC4 PCDHGA10 OAT MN1 NELL2 FAIM2 NLK PIP4K2A GNAL DGKB CDK5RAP2 KCTD4 ARAP1 SPSB1 HRH3 C19orf18 CA10 DCBLD2 TTLL7 PICALM TMEM45A RAB26 C16orf86 KIF26B CADM2 MCAM NFIA DCX ITPKA GABRA5 GABRA4 PDYN PTPRJ NXPE3 CYFIP2 PANX1 CRTAP ADAMTS5 QKI BCAN GNG7 PELI2 CSRP1 LONRF1 STRIP2 DGKH OAF TMEM74B RBFOX1 PPP1R1B RUNX1T1 SPOCK3 IKZF2 ADAMTSL3 FGD2 MYO5A LRP6 SYT16 GPR85 VAX1 FCHSD2 ACAP3 RAB8B SHISA9 RDX EEF1A1 PRKAA2 CRACDL TRIM13 FAM222A SLC29A1 RAB3IP TMEM132D SCN2A SYNPR CDH7 FIGN GHR BCL7C DENND3 C10orf90 LIMCH1 ZNF419 CST3 IGSF9B TOR3A MMGT1 TMEFF2 DRD1 LRRTM1 DPP7 POU3F4 ZNF343 BCL11B PRRT2 ONECUT2 LRRTM3 HEPACAM POMZP3 GLIPR1L2 FRMD5 ZC3H13 SGCZ SLC6A9 CLVS1 RASD2 ABTB2 PAIP2B GAL3ST4 CD82 ADAM23 APOE PAM KLHL4 MKRN3 IGSF6 C6orf136 TULP4 COCH GRM4 DZIP1 ZNF534 IRAK2 HBB CLEC14A MAP3K1 GPR155 KIAA1614 CDH26 HBA2 GOLIM4 KIF13A MCTP1 FAT3 BRINP1 SLITRK5 RUNX1 SPNS2 TMEM108 ARHGAP27 CACNA1I FMN1 PALD1 ANO3 SLC35B3 ADGRL3 PRICKLE1 ZFHX4 CLDND1 ABCG1 SIM2 TNRC18 GALNT1 FAM181B HS3ST1 CCDC88C GPM6B MARK1 OXR1 ST6GALNAC5 DHCR7 CDH9 FBXL18 CNTNAP2 DOCK3 RPL4 NPY2R DLG1 KCND3 AMIGO1 KCNIP2 RAI2 PBX3 KCNK13 ATE1 IRAG2 INA PRR18 ICAM5 ZNF555 EYA1 CABYR NRG1 TCF12 PLCL2 BAMBI ZSCAN30 ZNF580 DMKN EXT1 FBXW4 EPHX4 TAFA1 AGRN KCNIP1 PTPRT GRB14 HRH2 HECW1 ELMOD1 GPR55 TIAM1 KIF21B HFE LDLRAD3 STK24 LTBR ZNF385B MAN1A1 PCDH11X ZNF124 NEB LOXL2 AOPEP LINGO3 ZNF365 TK2 MAP10 CCNE2 TNFAIP6 TLL1 NIPAL3 KANK1 HCK SLC38A1 MB21D2 FKRP ACTL6B FAM89A CACNB4 ATP8A2 F12 MAN1A2 ZSCAN1 ITGA9 C2orf81 RAPH1 PON2 SEC13 PDE10A SIRAL2 ICA1 ARPP21 MAML2 CDC50A ZNF217 PRDM8 QDPR IQSEC2 RASGRP2 CPVL CCNB1IP1 EVI5L EPHA3 PRKCZ TMEM123 JARID2 BTBD7 SH3RF3 BRINP3 LTBP1 PDE1B NCKAP5L ZDHHC2 YJEFN3 PARP8 CYP3A5 SLC44A5 PAK3 TRAF3IP2 CCSER2 CDYL2 FKBP1C GPR88 DGKA SNRPN BACH2 NECTIN1 THEMIS BEND7 OLIG1 ZDBF2 UNC80 GATM ZNF318 USP54 ZFPM2 BAIAP2 SGMS1 SGTA CHMP3 RASSF3 MMP17 LYSMD1 ABHD2 SCN4B FSTL4 SYN1 TAFA2 SPX RYR2 GPR27 EXOC6B TMEM50B DEPTOR RIT2 ILDR2 MLLT3 TMPRSS5 NFE2L2 AFAP1L2 RGCC TRIM35 NDUFV1 NPY1R DNM1 NFKBIZ PAG1 GRIK1 RHOQ RETREG2 FAM110C LTO1 CTNND2 CPNE5 RIPOR1 SLC35F4 RTP5
